Source: Rummagene, which extracts columns of genes from supplementary tables. Genes are given as human symbols even where the study used another organism, and not in the table's order.

Genes (12): STT3A FBRSL1 SGCB AHCYL2 PTPRT TBC1D4 MGAM ACTA2 SEPSECS PRDM16 DOCK1 SSTR4
Column: 42003_2025_Article_8550.nxml-Table_2-Sample

Paper: PMC12310927
